Paper: PMC1524908
Source: Rummagene, which extracts columns of genes from supplementary tables. Genes are given as human symbols even where the study used another organism, and not in the table's order.

Column: gkl498.nxml--Gene
Caption: insertion in mature mRNA have been mainly reported in connection with human diseases and **Table 1**  list of pseudoexon inclusion events connected with disease in humansDMDCFTRCYBBPHEXα-Gal AATMBRCA1GHERCHMGHROA1/GPR143β-globinNF-1
Genes (8): CHM, PHEX, BRCA1, GHR, DMD, CYBB, ATM, CFTR
